Paper: PMC11109438
Source: Rummagene, which extracts columns of genes from supplementary tables. Genes are given as human symbols even where the study used another organism, and not in the table's order.

Column: Table_2.xlsx-Sheet1-Unnamed_1
Genes (473): ABCB5, ABCF1, ABHD13, ACTB, ADK, AHDC1, AKAP12, ALKBH5, AMD1, ANK2, ANKRD28, ANKRD36, ANKRD36B, ANKRD36C, ANXA2, AP1AR, AP2B1, APBB2, ARGLU1, ARID2, ARID4B, ARPP21, ARSG, ARSL, ATF4, ATP5F1C, ATP5MC3, ATP5MK, ATP5PD, ATRX, B2M, BACH2, BANF1, BCLAF1, BPTF, BRDT, BTG2, BZW2, C1QBP, CACNA2D3, CALD1, CALHM6, CALM2, CAPN7, CAPNS1, CAPZA1, CCDC50, CCDC88A, CCM2, CCNI, CCNL1, CD19, CD24, CD3E, CD44, CD69, CD74, CD79A, CD81, CD9, CD99, CDH13, CDK4, CELF2, CENPW, CEP112, CFL1, CHCHD2, CHD9, CHN2, CHST15, CIRBP, CLIC1, CLIC5, CLINT1, CMTM8, COX6B1, CRB1, CRELD2, CRHBP, CSF2RB, CSF3R, CSMD1, CSPP1, CSRNP1, CST3, CTSS, CUTA, CXCR4, CYBB, CYC1, CYFIP2, CYGB, DAW1, DCC, DCDC2, DCTPP1, DDIT3, DDX1, DDX17, DDX3X, DDX46, DDX5, DENND5B, DEPP1, DIP2C, DMD, DNAH17, DNAH3, DNAH9, DNTT, DSCAM, DUT, EBF1, ECT2L, EDEM1, EEF1B2, EI24, EID1, EIF2AK4, EIF4A1, ELF1, ELP2, ENO1, ERBB4, ERC2, ESRP1, EVI2B, EWSR1, FAAP100, FABP5, FAM151B, FAM53B, FBL, FBRS, FBRSL1, FBXO16, FCER1G, FCMR, FGD4, FKBP1A, FLT3, FNBP1, FNBP4, FOSB, FOXO1, FOXP2, FRMD4A, FUS, FYB1, GAB1, GAPDH, GATA2, GATAD2B, GBP2, GBP4, GFUS, GGH, GIGYF2, GNAQ, GNG5, GOLGA8A, GOLGA8B, GRN, GSTP1, H1-10, H2AZ1, H2AZ2, H3-3B, H3-5, HAUS8, HCST, HDAC5, HIF1A, HIPK1, HLA-B, HLA-DPB1, HLA-DRA, HLA-F, HMCES, HMGN2, HNRNPA1, HNRNPA2B1, HNRNPH1, HNRNPL, HNRNPU, HNRNPUL1, HSD17B10, HSP90AB1, HSPB1, ID2, IDH2, IGLL1, IKZF1, IL32, INO80, IRF7, IRF8, ISG20, ITGA8, JAML, JARID2, JUN, KDM4B, KIAA0040, KIAA2012, KLF6, KMT2C, KTN1, LAPTM5, LCN6, LDHB, LEF1, LGALS1, LHPP, LIG4, LMBRD2, LRRFIP1, LUC7L3, MAGI2, MAGT1, MAK16, MAP3K15, MBNL1, MBOAT7, MCM7, MCU, MDFIC, MDM4, MEA1, MEF2A, MEST, MLLT3, MLXIP, MME, MORF4L1, MRPL11, MRPL57, MSH6, MSI2, MSR1, MT-ATP6, MT-ATP8, MT-CO1, MT-CO2, MT-CO3, MT-CYB, MT-ND1, MT-ND2, MT-ND3, MT-ND4, MT-ND5, MT1X, MTREX, MYL6, MZB1, MZT2B, NAGK, NAP1L1, NBPF10, NCAM2, NDUFA1, NDUFA13, NENF, NFIB, NFKBIZ, NHP2, NKTR, NME1, NOP53, NPHP3, NPIPB11, NRIP1, NUCLEOLIN, ODAPH, OSTC, PA2G4, PABPC1, PAG1, PARK7, PARN, PAX5, PCBP1, PCBP2, PDE4B, PDIA4, PDZD2, PET100, PEX5L, PGK1, PIK3CB, PIK3R1, PLD4, PNISR, PNN, POLQ, POLR2E, PPEF1, PPIG, PPP1R14B, PRDX3, PRDX6, PRH1, PRKDC, PRR11, PRRC2C, PSAP, PSIP1, PTPRC, RAB11FIP1, RAG1, RANBP1, RAP2C, RAPGEF1, RB1CC1, RBBP4, RBM25, RBM26, RBM39, RBM4, RBM5, RBMX, RGCC, RGS1, RGS2, RHOT2, RNASE6, RNMT, RNPEPL1, RPL13, RPL13A, RPL18, RPL19, RPL22, RPL23, RPL26, RPL27A, RPL28, RPL35A, RPL37, RPL37A, RPL38, RPL39, RPL8, RPL9, RPLP0, RPLP1, RPLP2, RPS11, RPS12, RPS14, RPS18, RPS19, RPS21, RPS24, RPS27, RPS27L, RPS29, RPS3, RPS4X, RPS6, RPS8, RPSA2, RRBP1, RSL1D1, RTF1, RYR2, SASH1, SCAND1, SEL1L3, SESN1, SET, SF1, SFPQ, SH2B3, SH2D4B, SH3BGRL3, SIAH2, SIVA1, SLC30A10, SLC35F4, SLC41A2, SLC5A11, SMAD1, SMC3, SMIM3, SNRPB2, SNX3, SOD1, SON, SOS1, SOX4, SOX5, SPN, SREK1, SRGAP1, SRI, SRPRA, SRRM1, SRRM2, SRSF10, SRSF11, SRSF2, SRSF9, SSBP2, SSR3, STMN1, SULF2, SYPL1, TARBP1, TASOR2, TCEA1, TCF3, TDRD9, TENM3, TFEC, THEMIS2, THOC2, TIMM13, TLE4, TMEM14C, TMEM243, TMEM256, TMEM263, TMSB10, TMSB4X, TMX1, TNFSF11, TNRC6B, TOP2B, TP53INP1, TPI1, TPT1, TRA2B, TRAM1, TRHDE, TRPM6, TSPO, TSTD1, TUBA1B, TUBB, TUFM, TXN, TXNIP, TYROBP, UBA52, UBE2D2, UBE2G2, UBE2N, UHMK1, UNC79, UPF3B, UQCRFS1, UQCRH, USP1, UXT, VAT1L, VDAC1, VIM, VPREB1, VPREB3, WDR43, WWC1, YBX1, YBX3, YTHDC1, YWHAQ, ZFHX4, ZFP36, ZMIZ1, ZNF217, ZNF638, ZRANB2

Column: Table_3.xlsx-Sheet1-Supplementary_Table_3_Lists_of_genes_presented_in_Figure_2_heatmaps_healthy_BM_vs_CB_comparison
Genes (89): ANP32E, ASF1A, ASF1B, ATAD2, AURKB, BIRC5, BRCA1, BRCA2, CCNB2, CCP110, CDC20, CDC25A, CDC25B, CDCA3, CDCA8, CDK1, CDKN1B, CDKN2C, CENPE, CENPM, CHEK1, CHEK2, CIT, CTCF, CTPS1, DCK, DIAPH3, DLGAP5, DUT, E2F8, EIF2S1, EXOSC8, GINS1, GINS3, HELLS, HMGA1, HMGB2, HMGB3, HMMR, HNRNPD, HUS1, ING3, KIF22, KIF2C, MAD2L1, MCM2, MCM3, MCM6, MKI67, MMS22L, MXD3, MYBL2, MYC, NCAPD2, NUDT21, NUP205, PAICS, PCNA, PLK1, POLD1, POLD3, PPM1D, PTTG1, RACGAP1, RAD1, RAD51C, RFC3, RPA1, RRM2, SLBP, SPAG5, SPC24, SPC25, STMN1, SYNCRIP, TACC3, TCF19, TIMELESS, TIPIN, TK1, TMPO, TOP2A, TRIP13, UBE2S, UBE2T, UBR7, USP1, WDR90, XRCC6

Column: Table_4.xlsx-Sheet1-Supplementary_Table_4_Lists_of_genes_presented_in_Figure_3_heatmaps_SLE_BM_vs_healthy_BM_comparisons
Genes (98): ADAR, BST2, CDC37, CDKN1A, CFH, CMPK2, CMTR1, DHX58, EGR1, EIF2AK2, EPSTI1, GBP2, HERC5, HERC6, HLA-DQA1, HLA-DQB1, HLA-DQB2, HLA-DRA, HLA-DRB1, IFI44, IFI44L, IFI6, IFIT2, IFIT3, IFIT5, IFITM1, IFNAR2, IRF1, IRF4, IRF5, IRF7, IRF8, ISG15, ISG20, JAK2, KPNA1, KPNA2, LAP3, LATS2, LSM14A, LY6E, MT2A, MX1, MX2, NFKBIA, NOD1, NUP50, NUP85, NUP93, OAS1, OAS2, OAS3, OGFR, P2RY14, PARP9, PDE12, PELI1, PIAS1, PIM1, PLSCR1, PML, PRKCD, PSMA2, PSMA3, PSMB2, PSMB8, PSMB9, PSME1, PTPN1, PTPN2, RAE1, RBCK1, RIGI, RSAD2, SAMD9L, SAMHD1, SEH1L, SOCS1, SOCS3, SP110, STAT1, STAT2, SUMO1, TAP1, TAPBP, TBK1, TNFAIP3, TRAF3, TRAFD1, TRIM14, TRIM25, TRIM56, TRIM8, TXNIP, UBE2E1, USP18, VAMP8, XAF1
